Paper: PMC5530514
Gene lists read by software from the paper's tables and supplementary files (Rummagene). Names were converted to human gene symbols, whatever the organism studied; row order is not kept.

Column: 12872_2017_640_MOESM2_ESM.docx-0-Variable_1
Caption: = 0.430p < 0.001, IL-1β (rho = 0.335 p = 0.003), IL-6 (rho = 0.**2**)  Spearman’s rank correlations between all studied variables and Δ Cr. (DOCX 79 kb)
Genes (8): CXCL8, EDN1, FBF1, IL10, IL6, MMP2, MMP9, TIMP1
